Gene lists read by software from the paper's tables and supplementary files (Rummagene). Names were converted to human gene symbols, whatever the organism studied; row order is not kept.

Genes (12): ABCC3, CADM2, CNBP, MECOM, MYC, PDRG1, PLA2G6, RB1, SPRY3, SQSTM1, VHL, WTIP
Column: jcav11p0016.nxml--Unnamed_8
Caption: Through much deeper analyzing **4**  Tumor suppressors and Oncogenes associated with ccRCC in this studyEventTumor suppressors(23)VHL*PLCD1CSRNP1LZTFL1LRRC2SEMA3BNAT6TUSC2RASSF1PCBP4BAP1*ERC2-IT1PTPRGFOXP1RBM5LATS2RNF6DLK1MEG3TSC2RNF40STK11Oncogenes (10)RAB10ADGRA3BRAFMET*LYNMOSRAB2ARNF139HUWE1

Genes (47): APEX1, ASCC1, CCNB1IP1, CCR2, CCRL2, CTCF, DDB2, DNMT3A, EGFR, EHMT2, EXOSC7, FAN1, FOXA1, GHRL, HIF1A, HNRNPA0, IL17RC, IL25, INO80E, KIF22, LTB4R, LTB4R2, LTF, MDK, METTL3, MLST8, MMP14, MYD88, NFATC4, PAGR1, PARP2, PPARG, PPP4C, PRKCD, PSMB11, PSMB5, PSME1, PSME2, PYCARD, REC8, SUPT16H, TELO2, TRIM71, TSC2, TTC5, TUSC2, WDR24
Column: jcav11p0016.nxml--Related_genes

Genes (25): ADGRA3, BRAF, CSRNP1, DLK1, FOXP1, HUWE1, LATS2, LRRC2, LYN, LZTFL1, MOS, PCBP4, PLCD1, PTPRG, RAB10, RAB2A, RASSF1, RBM5, RNF139, RNF40, RNF6, SEMA3B, STK11, TSC2, TUSC2
Column: jcav11p0016.nxml--Function

Paper: PMC6930398
